Source: Rummagene, which extracts columns of genes from supplementary tables. Genes are given as human symbols even where the study used another organism, and not in the table's order.

Genes (112): AIFM1 AMBN ANKZF1 ARHGAP29 ARRDC3 ATXN10 BANF1 BMPR1A C3orf80 CACNB1 CCDC59 CCDC73 CEMIP CGB1 CRTAC1 CTDSPL CXorf58 DDA1 DDX18 DLG3 DMRT1 DMRTA2 DUS4L EIF5B FAM32A FBXW9 FKBP8 GATAD2A GFOD2 GPR18 GRB14 HNRNPDL HNRNPUL1 HRC HS6ST2 KAT5 KAZALD1 KIF13B KISS1R KLK2 KRT77 KRT86 LACTB LCK LEO1 LILRB5 LRRC26 MICAL2 MMP17 MMUT MNS1 MROH9 MS4A3 MUC15 NKX6-2 NLGN3 OC90 OR2M5 PAX3 PDE1B PDK1 PDS5B PGAP1 POU4F3 PRAMEF22 PRKCE PSMA5 PTAFR PTGS2 PTPN11 RAB11FIP5 RAD54L2 RHOT2 RIF1 RNASE2 RNF175 RSPRY1 SAR1B SCAF11 SCGB3A2 SERPINB4 SFTPA2 SGCB SIGLEC8 SKIC3 SLC18A3 SLC22A9 SMYD5 SNX22 SPTAN1 STXBP1 SYT1 TAF13 TBC1D22B THUMPD1 TLL2 TOR2A TRIL TRIM36 TRMT44 TXLNB TYR ULBP1 USP28 UVRAG ZDHHC21 ZFHX2 ZNF260 ZNF579 ZNF71 ZNF813 ZNF829
Column: NIHMS2019525-supplement-2.xlsx-Sheet1-SP1_candidate_repressors

Paper: PMC11401508
